Paper: PMC6389150
Gene lists read by software from the paper's tables and supplementary files (Rummagene). Names were converted to human gene symbols, whatever the organism studied; row order is not kept.

Column: 13567_2018_Article_599.nxml--Gene
Caption: The Y**2**  Proteins screened in this workCacyBP/SIPARHGD1GCSAK3LOC107049257FILIP1EMILIN1WWC3SGCBBTAF1ADSSCOL6A3cFz-1TET1HNRNPH2TXNL1NUDT21FABP7LOXL1LARSCYR61
Genes (17): ADSS2, AK3, BTAF1, CCN1, COL6A3, CS, EMILIN1, FABP7, FILIP1, HNRNPH2, LARS1, LOXL1, NUDT21, SGCB, TET1, TXNL1, WWC3
